Paper: PMC4999817
Gene lists read by software from the paper's tables and supplementary files (Rummagene). Names were converted to human gene symbols, whatever the organism studied; row order is not kept.

Column: srep32225-s4.docx-0-Gene
Caption: Supplementary Table 1
Genes (10): CTNNB1 F11R CLDN11 ACTN2 AFDN CLDN15 ACTN3 TJAP1 CLDN3 MARK2
